Paper: PMC10353998 (part 14 of 25)
Gene lists read by software from the paper's tables and supplementary files (Rummagene). Names were converted to human gene symbols, whatever the organism studied; row order is not kept.

Column: 41467_2023_39965_MOESM7_ESM.xlsx-WTvsR634Q_MXE-Unnamed_1
Caption: to RBM20-WT iPSC-CMs, we employed rMATS33. We observed fewer differential splicing events in P633L-nuc (23**4**)  Supplementary Data 4
Genes (1512): SLC11A2, ANKRD28, PRR5-ARHGAP8, BSDC1, ASCC1, PPP1R9B, USP45, MBD2, ASAP1, PDIA3, SEC22A, SPATA6, ABCB9, ATG4B, PTH1R, IL11RA, DPM1, ALG8, TTC7B, DDHD2, PTPA, MCU, GYG2, RAP2C, MBNL1, PRMT2, STRN3, CCDC117, IRF7, LRCH3, LDHA, ZNF268, DHRS4L2, ZNF438, CS, ALG9, RPS6KC1, ZMAT4, STK40, NCALD, TARS2, PLEKHA6, COL4A2, TGFB1I1, HNRNPM, ELP3, CSPP1, MAVS, ORC5, SLC25A13, CEACAM1, LSS, PKNOX2, EIF3M, PRR5, GTPBP10, MTO1, ZFYVE27, CRPPA, JADE2, PGS1, UBE2Q2, SETX, DLG3, ENDOV, FBXW2, DDB1, NEBL, CSRP3, PDXDC1, ERC1, BCL7B, ACHE, SLC8A1, CACNB2, ANKRD26, ARHGEF1, STAMBPL1, ASCC3, SYNJ2BP-COX16, FLOT1, CHN1, BAZ2A, MTMR2, RNF8, FRAS1, BBS9, MTSS1, ASAH1, HDX, NIPBL, IQCK, HOOK3, FBXL20, CENPP, HDAC10, SCMH1, BORA, CPEB4, KIAA1328, SMO, FOXP1, MYO18A, RCBTB2, MRPL55, ANXA3, CHTF8, ZNF821, NID1, SAMD11, IGF2BP2, BTBD19, ANKRD13A, MCCC2, TNS1, PMF1-BGLAP, MAST2, APH1B, PHF21A, DBNL, VEGFA, CTSC, HDDC2, POLR2G, NFATC2IP, AGPAT4, PTGES3L-AARSD1, BKGD, PRMT5, OFD1, ERBB4, NUP42, TRPC4, ARID1B, PIPOX, KLHDC1, MYNN, TRAPPC8, USP4, CDK10, PCID2, PABPC1, ALDH7A1, METTL26, ZNF778, GCOM1, CIZ1, PTPN2, SEC24B, EPS15, DERL2, NKAIN3, METTL15, ARHGEF7, QARS1, EVI5, SENP7, HERC4, ATP6AP2, MFF, GTF2I, BRPF3, DENND1B, SCAMP1, SGIP1, SPG11, LYST, TPM2, NAV3, DGKA, MALT1, EPRS1, DIABLO, MAPK14, AKIRIN1, MAP2K5, TRIP12, NEK6, TAF8, ANKS3, RNPEP, MROH7, LIG1, ARMC8, UBXN11, KCTD20, BACH2, LINS1, CDKAL1, MSI2, QTMAN, KCTD17, FPGS, STK25, BCL2L13, LETMD1, MOK, AGK, SGSH, CNDP2, ZBTB25, NMT1, PCCA, FGFR1, DDX5, MAPK10, CDKL3, SIPA1L2, FXYD6-FXYD2, SLC7A7, TRO, ATXN1, POGLUT2, MYH10, GTF2H3, LARGE1, PHF12, MBD1, EFCAB13, CCDC183, TBCEL, COL6A3, DNM1L, EEF2KMT, FRMD5, RBM39, HSPA12A, TIMM50, INTS9, PPP1R12A, CDK19, ZNF322, CHKA, ZC3H14, NEURL1B, PEX14, GOLT1B, MVK, PLSCR1, NKAPD1, SOBP, ASAH2B, CCNY, NSUN6, EMSY, CDH13, SLC38A9, NIPA1, ACOT11, SLC23A2, DLST, CCDC150, BABAM2, SORBS2, CAB39L, LRRC20, DHDDS, ARB2A, ARL1, INTS10, ALKBH6, HMGCS2, BAZ2B, LTAP1, TBC1D22A, SLC4A4, CEACAM19, SERPINE2, N4BP2L2, HDAC5, CYP20A1, DTNB, TNNT2, B4GALT4, LDAH, TMEM135, ECD, FGGY, SEPTIN10, SSBP3, LOC102724594, RPS21, NR1H4, BIVM, GET1-SH3BGR, LYPLA1, UQCC1, BCAP29, DET1, SNX6, NEXN, SLMAP, SPG7, MEF2D, SLC50A1, CLIC5, ZNF236, SPAST, RCSD1, KIF13A, CPSF7, HCFC2, TMEM25, RALGPS1, SMAD9, SLC25A3, RDH11, MARCHF7, PPIP5K2, SNRPN, ZMYND8, NBPF9, EXOC6B, ANKRD12, KDM5D, TPM3, KRIT1, MICAL2, RPS25, SEC31A, ATOX1, PBX1, ZNF286A, MED24, TTN, ZNF426, TPGS2, CNTN6, CDC25C, PPOX, NFYC, FAXDC2, SLC25A32, CPNE2, PALM2AKAP2, TJP2, MED27, MIPOL1, UBE2G1, BCL2L11, NEDD1, ABHD14A-ACY1, STRADA, SLC25A36, BMPER, GRB10, APEH, TARDBP, PKIB, SLC14A1, CEP290, GDAP1, FLOT2, HAUS1, RABGEF1, RUNX1T1, RABL3, PLAGL1, KIF23, CNOT11, LZTFL1, YAF2, ADAM9, DLGAP4, PRUNE1, ESRRG, FAM53B, DMTF1, DNMT1, TAF2, TM7SF2, EXOSC1, FLACC1, ODF2, CAST, MARCHF6, ADGRL3, ANKRD6, TRPM4, TACC3, ZNF621, MFN2, CD44, TCP11L1, CD164, ARHGEF9, FSD1L, CWF19L1, SLIT2, FKBP15, RAPH1, INPP5F, CD99L2, ZNF654, IFT38, PAMR1, VPS13A, ZNF512, RAD17, AARS2, TRNAU1AP, TBL1Y, COL13A1, CACNA1D, EIF3I, KANSL2, PSMA4, SLU7, WNK1, NUP107, ERCC6L2, ARMCX5-GPRASP2, CAMSAP2, STAU2, PFKP, ETFA, MBOAT2, SNW1, COPZ1, PNKP, SCARB2, PARD3, MTG2, ACP2, GPSM2, INPP4B, COL23A1, DOT1L, ZNF573, ERBIN, CEP162, ST3GAL3, ITGA8, KIF21A, ARHGAP12, WARS1, PPRC1, COPE, SENP2, TESK1, NSUN2, POP4, SMYD1, LRRFIP2, MCUR1, NDUFA5, VCAN, THRB, EMID1, HECTD2, MEGF6, ADAM19, CADPS2, CASD1, DHRSX, CMTR1, SPTLC1, GPC6, MLLT10, RAB6A, KDM6A, MAP2K4, SPTAN1, NEDD8-MDP1, ST3GAL4, SWAP70, SPATS2L, TTC17, HIF3A, RNASEH2B, MAP4, LIAS, AASDH, MASP1, ZNF655, COL5A1, HNRNPH1, MKS1, CD46, PAIP1, CFAP298-TCP10L, MAP3K10, MEF2C, DAP3, ACAP3, RPAIN, MYH7, NASP, PTPRM, RUFY1, PCSK7, TTC23, CACNB3, YTHDF3, UEVLD, GPR108, LDLR, CIAPIN1, CORO6, ZCCHC7, PHF20, DPH5, HACE1, ATAT1, ITGB1, JMJD1C, RTF1, SCP2, RERE, SGPL1, CRTC3, MAEA, TMX3, ITCH, RPS3, PRKRIP1, PTK2, UROS, ARPC4, CASZ1, CYBC1, SLC25A30, RFTN1, CARF, CAMSAP1, PSME3, WDPCP, RBBP7, ELOVL1, C2orf92, ODAD4, SYTL2, CSNK2A1, BTN3A2, COL18A1, PDLIM3, TRIO, TBC1D1, NUBPL, WDR19, HS1BP3, KDM3B, DBT, GARNL3, ABLIM1, IKZF2, FERMT2, HAUS2, SYNE1, UBR2, EPB41L1, ZCCHC17, ATP6AP1, SSB, CENPF, MYO18B, PMM2, DCTN6, TBL1XR1, PHKA2, DISC1, NCAM1, ADAM32, FYN, ZFAND4, GRAMD1C, C1orf50, LARP4, CCNYL1, PDE4D, POSTN, PCNX1, ACER3, MAPK8, ABCA1, TRMT2B, HARS1, FAM135A, HHAT, HAT1, CCAR1, SEZ6L2, TANC1, CKLF, ZFAND5, MTMR11, TCF7L2, CLK1, MTFR1L, HEXD, MCOLN3, BCAS3, RNF185, CNN2, ARIH2, RHBG, NT5C2, TRIQK, SH3GLB1, MSH5, FAM169A, CCDC88A, NSD2, CCDC14, TUT4, DNAH14, CDC42SE1, KCNIP2, NF1, TUBD1, GIPC1, CACNB4, HMOX1, GTF2F2, DLG5, NEMF, ZNF592, FMNL2, PUM2, RBBP8, SELENBP1, UBE2J1, IFI27L1, DCLRE1C, FGD4, ANK2, KIF9, BUD23, MTHFSD, ADAM8, ECI2, RPRD1A, TMEM87A, ARMC1, CLIP1, CCNL2, PDE10A, ZNF385A, PDHA1, AMBRA1, WDR45, TNS3, TMEM87B, LMO7, SFT2D2, AFMID, CSNK1A1, ADSL, DNM1, RBMS2, DNAJC16, INF2, INTS3, PPA2, NLRC5, AREL1, IL6ST, ELF2, GET1, GIGYF2, COPA, DDX46, PDE9A, TMEM259, SNAP25, SCFD1, MRPL48, PLEKHA5, SMARCA2, PC, OBSCN, NRG1, APTX, PTPN4, NR2C1, SENP1, UPF3A, TLE4, DDX3X, RAB22A, RPN2, ARFGAP3, ZSWIM6, AGRN, DONSON, PPP4R3B, TBC1D15, PLRG1, PYCR1, JARID2, EIF4G1, LARS1, FLNB, ATR, TPM1, MYO3A, ATP8A1, FGFR3, ST7L, BRD10, LRSAM1, AMHR2, ACBD6, USP33, KCNT2, NPRL3, DMKN, DBN1, CREBBP, TAPT1, PTGES3, IRAG1, PDE8A, CHID1, CPLANE1, KCNMA1, TATDN3, SHLD2, RBPMS, SS18, VMP1, SAE1, SUMF2, SETDB2, GPHN, TMEM126B, DPY19L4, GSTZ1, PREPL, GXYLT2, TEAD3, KIFC3, LRR1, STAG1, CALU, ATP6V0A1, SH3D19, ADCY6, APP, ZNF346, IZUMO4, IDE, TEAD2, TOM1L2, SLTM, PPP1R1A, NELL1, CAPRIN2, RPS24, COL4A5, ADGRL2, MPP2, TFDP1, PPHLN1, LTBP1, BMP5, ABHD12, PFDN5, SORBS1, CHEK2, EXOC7, FUNDC1, APBA2, RPS9, ABCC4, CSF2RA, LPCAT3, MAPKAPK5, TCF12, DEK, RNF146, R3HCC1L, RFX2, SEC14L2, NGLY1, IDH3A, GPATCH2L, MOG, IL17RC, ITGA7, SLC35E3, LCOR, MSTO1, WIPI1, FBLN1, RIMS2, ZNG1B, COMMD4, UXS1, FBXL2, ACOX1, TADA2A, UTRN, ACTG2, ACTN1, VPS13D, IMPA1, MLF1, WASF3, BAG6, N4BP2, AMT, KANSL3, RMDN1, GFPT1, NFAT5, SEMA5A, NUBP1, CASP8, AKAP13, PHF3, PARN, CASK, RYR2, UBE2D2, BDP1, RPLP0, CLN6, DDX55, CTNS, TMEM71, ANXA4, NBPF12, USE1, MLH1, PPFIA4, KIAA0825, UBE4B, ARL5B, SH3GLB2, AVL9, PIGF, DENND5B, ANXA6, CYRIB, PMS1, EYA3, HACL1, LDB3, TTLL4, ENAH, HMBOX1, SH3YL1, NDUFA10, KIN, NOL9, KIAA1191, GUSB, TTC8, TRIT1, PPP2R5C, MEAF6, NAPB, THBS3, PCNP, PHLPP2, MEGF8, ZSWIM4, DENND2B, ATE1, TECRL, NUP43, CFAP36, NDE1, MYO9B, MRTFB, ALPK2, SLC35A3, POMGNT1, GOLGA4, NMRK2, ASCC2, PDLIM5, FAM131B, NAALAD2, TMX2, TRA2A, RAD51D, PIBF1, TNRC6A, MLH3, VEZT, MKI67, PCMT1, COL8A1, NUDCD1, TINAGL1, NEK1, ACAA1, RFX7, PHF1, SSX2IP, MICU3, DOCK6, UTY, FGFR2, NAT1, DCTD, TRAPPC10, ACBD5, NMU, PIGQ, GIT2, ATF7IP2, OGDH, FIG4, TUBGCP4, TESK2, SLC38A12, DZIP1L, INPP5A, AK4, ACAD8, DNM2, HADHB, WDR59, TLN2, ATRN, ANXA8L1, NT5C3B, TAS2R14, RWDD3, RALGAPA2, P4HA2, TFPI, PLAT, PHACTR4, AP3S1, ZNF418, BMAL1, ZNF226, TMEM98, PSTPIP2, PLXDC2, SRGAP3, NCS1, SPG21, RAD52, ARMC10, MACROH2A1, EPB41L3, SLC35B2, WDR27, PRKX, GALNT7, RTCA, RAB4B, PRKN, ANKRD24, RFC2, CROCC, UBXN8, CNOT8, LARP1B, GALNT10, DRAM1, ELMOD3, AKR7A2, MACF1, ARHGAP26, TNIP1, MEIS2, TRAPPC9, PHTF2, CAMK2A, OSBPL1A, SGCE, CAMK2G, GRIP1, CAMK2D, SLC35D4, HK1, YBX1, CREM, GSR, KSR1, UBXN2A, RAB3IP, ARHGAP33, SLC39A9, ALG13, RAB1A, AP2M1, LRP8, LYPD6, PPIL3, LSM14A, SLC25A24, SLC7A2, GBF1, WASHC3, TNC, RMC1, EZH1, ATP7A, NUP98, ZBTB35, MYSM1, DLAT, FAM13B, RAB5B, DAG1, TAF1A, KHDRBS3, TSC22D4, CAP2, SUGP1, MPDU1, CRIM1, RAD50, HSF4, BBS1, WWC2, TRIM5, TASP1, DDB2, ADAM15, TK2, TET1, MYL6, TLK1, PDE4DIP, HACD1, USP9Y, HBS1L, U2SURP, UGP2, PLA2G6, CHD1L, CTSB, EIF2A, SLC26A6, RIN2, ILRUN, ADGRB2, ABHD18, ADAMTS13, ASXL3, PKM, MEF2A, RNF4, OPA1, SNF8, VPS54, USP13, DAB2, SEMA4F, TEDC1, RBM23, HIPK3, GUCY1A1, RGL1, ITGB1BP2, NIN, CTNNA1, HP1BP3, TNRC6B, ABRAXAS2, RAB18, DEF8, PSME4, POLK, UBE3A, SMARCC1, LUC7L3, ACY1, RNF138, PTMA, ANKRD11, HMGN1, TFRC, NUP54, OSBPL9, YIPF2, TRIM55, TBC1D5, ADGRD1, PLOD1, MDM2, EIF4G3, PHC1, KLC4, PPARD, TRNT1, CHFR, CHD2, RAB28, TCTN1, SCPEP1, ITSN2, ZNF518A, ADAMTS9, MTG1, UBE2C, KAT6B, MDM4, TOR1AIP1, RANBP10, ARPP19, ANKRD54, CCDC66, PRPF3, ST3GAL1, SRGAP1, NHERF1, USP14, COX10, DIP2A, CREB5, TMEM143, COPZ2, AGO3, TASOR2, EML2, SLC47A1, SOAT1, COL25A1, AKAP12, GALNT14, ARHGEF11, ZNF266, ESRP1, ST6GAL1, HSDL2, RBFOX2, PRKD3, SSBP2, MFSD8, SREK1IP1, PGAP3, SEC16A, RABL2A, UCKL1, MAPKBP1, TOP1, SPATS2, ALKBH5, IP6K2, TBX20, ZNF559-ZNF177, G3BP2, CENPT, MED17, FCHSD2, DHTKD1, PKD1L2, NDUFS2, SMARCE1, KIAA0319L, CCM2, KIAA1217, RELA, MRNIP, GSTO1, ZMYM1, MOGS, ZNF532, TAGLN2, ISYNA1, MPHOSPH9, YPEL5, RNF121, ZNF415, DARS2, DYNC1LI2, PUS7L, RUBCN, LRRFIP1, CACNB1, PCCB, TOP6BL, YEATS2, MPRIP, RPS12, ABCB8, MRPS31, SFI1, FBRSL1, GSDMB, ME2, SEPTIN2, FAM177A1, MYO1B, DNAI4, RNF213, EPB41L2, GABRA2, KIAA0753, CPSF4, BARD1, SCAPER, NAV2, PROM1, ENTREP1, PSMD1, ERCC1, FHOD3, SLC71A2, CDK14, CCDC141, MRPS25, GALK2, NUDT5, NAP1L1, IBTK, LTBP4, ABCD4, ST13, POMT1, PRPS2, TYMS, HJURP, MTA1, TMEM131, RANBP17, ENO1, EIF4A1, NRDC, CKLF-CMTM1, PDK1, SNCAIP, COLEC11, DLG1, RAP1GDS1, MPPE1, UBE2F, XRRA1, LRFN5, HDAC8, SEL1L3, GEMIN2, RPE, GPATCH8, TPRA1, MAPK9, ACP1, UBE2V1, ACSL1, ANO4, DGKI, COQ8B, SPIDR, TTC7A, SVIL, HM13, FANCA, ASPH, MTMR14, SPINT1, ATG3, MRRF, BRAP, TEX264, MTHFD1L, TMX4, TMEM14B, LONP2, PIKFYVE, VPS8, ALKBH3, ARHGAP10, TC2N, MTHFD2, ADCK1, ACO2, HFM1, NDUFB5, LAPTM4B, ENPP1, RPS10-NUDT3, CRELD2, IKBKB, CLN3, SMARCA5, RICTOR, MACROH2A2, TMTC1, PI4KA, XPNPEP1, SLC25A45, DDX11, COL11A1, TARBP1, TTPAL, RNF144A, FAS, IREB2, INTS4, MYOCD, TSPAN3, ZNF608, IGF2, BCL9L, CDK7, FSTL1, IL32, WASF1, IFT122, CPT1C, CSGALNACT2, CSE1L, COP1, RALY, HNRNPC, ZSCAN20, ABCC1, RPH3AL, SLC35A1, MCCC1, ABI1, TCF3, ERGIC1, GOSR2, NMRAL1, ZNF562, CARS2, PILRB, MPDZ, NEB, ZDHHC15, AMN1, MARK3, MAPKAP1, DENND1A, RAD51C, ECE1, NDUFS1, ST3GAL6, MAP4K4, OGA, FBXO21, VPS13B, FNDC3B, MTDH, HNRNPA2B1, GRAMD2B, BID, BMPR2, GAS7, RIPK1, RETREG3, KCTD10, MED13, TLK2, IL1R1, CEP192, P4HA1, NAA60, TNFSF13, AURKA, SLC25A17, SLC37A3, MPPED2, SPATA13, JAG2, MED13L, NUMA1, KDM2B, MTMR1, PTAR1, PRKG1, INTS11, HSD11B1L, DPH2, DIAPH3, TEAD1, GSS, PSMA6, IRAK1, DUSP22, HPS5, PPP2R3C, ERCC8, CLASP1, ACTN4, PARK7, OSER1, CDH1, TNPO1, GABBR1, PACRGL, METTL24, PGAP2, SIPA1L1, DEPDC5, BIN1, TOM1L1, FLAD1, SEC11A, CCNJL, NUP85, MPV17, DOCK9, TRUB1, VPS26A, MRPS18C, CENPH, CTDP1, BTN2A2, NACA, RAP1B, DDX19A, TSPAN14, INO80, WDR86, PRMT7, MYRF, EZH2, AP2A2, USP53, PLEKHA8, ZNF385B, PBRM1, SLC30A6, HMBS, TRDMT1, SERAC1, PHTF1, PALLD, DPP8, FAM171A1, NONO, ITGB5, GSK3B, EI24, NUDT3, HMCES, ELP2, TECPR1, DDI2, PITHD1, EDIL3, PRR5L, NRG2, HEXA, MYO6, CLEC16A, ATG10, ZNF521, SEPTIN11, FRMD8, TSEN15, GRK4, SPOP, LSM14B, MRPS15, PIGT, PTCD2, AGER, COL4A1, ZNF561, ANXA2, WNK2, RINT1, PDPK1, CACNA1C, USPL1, THADA, ATIC, SIK3, PDLIM7, AMDHD2, KLHL23, ANP32E, ATP7B, PSMC3, INTS14, BRCA1, AGAP4, TENT2, ZNF827, SRP54, KAT7, EPB41, CCNI, DDAH2, ACAD10, MIB2, NUMB, MTA3, AP3S2, PIK3CB, SPAG4, TSC1, SAXO6, GNG12, ENOSF1, DENND10, MANBA, IPO7, AHI1, CSNK1D, UQCRH, FNBP1, RRM2B, ARL15, LCORL, HDAC11, AKR1A1, ACTN2, PDS5A, TTC3, ANKAR, CNTN4, TBCE, PLS3, MOCS2, COPS7B, ATXN3, TANGO2, MLIP, PIGN

Column: 41467_2023_39965_MOESM7_ESM.xlsx-Unique_to_P633Lnuc_-Unnamed_1
Caption: to RBM20-WT iPSC-CMs, we employed rMATS33. We observed fewer differential splicing events in P633L-nuc (23**4**)  Supplementary Data 4
Genes (140): KRABD5, UNC45A, ZFYVE27, DGKA, CHD1, ST7, KIAA0319, COQ10A, AARS1, RBFOX2, SLC3A2, CAMKK2, DDB2, TTN, PPFIA4, POC1B, MEF2A, NQO2, USP34, HMGN1, CPEB2, BCLAF1, MSMO1, SNX11, BCL2L13, ZNF138, ZNF189, PDE9A, MASTL, IFT80, BLOC1S6, TLE2, GYG2, ASCC1, EXD2, LRP8, SLC50A1, FBH1, ATG12, FAM13A, DCTD, USP4, BRMS1, LYRM1, DTX3, INTS6, RNMT, NOSIP, ZBTB17, UBE2A, GOLGB1, RHOC, HAUS2, ARMC2, ZNF615, FAS, CTNNB1, RABGAP1L, DNAJC6, TRIQK, RFX2, RIMS2, MARK3, ARHGEF10L, ENY2, RBM23, TASP1, AGAP4, TMEM218, PBRM1, CBLB, CELF2, FRS2, ASXL3, CCDC88A, BIVM, ODAD4, CHRM2, XIAP, SWAP70, CC2D1B, SLFN5, RHOT2, KIZ, ULK3, ZNF749, ZNF254, ZNF559-ZNF177, STX3, AQP10, RNF44, NEK4, POLK, ABCA1, INTS13, GPATCH8, NOL10, LRRC8B, NDUFAF5, MIER3, UHRF2, PIGS, PISD, ZNF778, WDR19, PRXL2B, TARBP1, USF1, DCAF6, BCAS3, SENP6, PDSS2, RASSF7, TMUB2, ZNF529, BRME1, POFUT3, STRN4, CUEDC1, COLQ, TP53I3, TSLIG3C, NDRG4, BRD7, PHYHD1, ATR, TM6SF1, TFDP2, GALNS, KIAA0753, THAP1, GUCY1A2, CCDC138, NKIRAS1, GIT2, TTC14, CGGBP1, KRABD3, MTERF4, PDLIM5
